Paper: PMC12250414
Gene lists read by software from the paper's tables and supplementary files (Rummagene). Names were converted to human gene symbols, whatever the organism studied; row order is not kept.

Column: ijms-26-06016.nxml-Table_2-Methylation
Genes (7): CCNA1, RARB, MGMT, PTPN6, RASSF1, DAPK1, SCGB3A1
